Paper: PMC3947831
Source: Rummagene, which extracts columns of genes from supplementary tables. Genes are given as human symbols even where the study used another organism, and not in the table's order.

Column: v1.xml-Table_5-Gene
Genes (9): CTSG, ATM, ASAH1, BRCA2, TEAD1, BRCA1, RAD52, RAD51, XRCC3
